Paper: PMC12081808
Gene lists read by software from the paper's tables and supplementary files (Rummagene). Names were converted to human gene symbols, whatever the organism studied; row order is not kept.

Column: 262_2025_4063_MOESM2_ESM.xlsx-Sheet1-139_ARHGDIB-related_prognostic_genes
Genes (138): ADM, AEBP1, ALOX5AP, ANXA1, ANXA2, ARHGAP18, ARPC1B, BCL2A1, BST2, C1QA, C1QB, C1QC, C1R, C1S, C1orf162, C3, CAPG, CASP1, CAV1, CCL2, CD14, CD163, CD44, CD58, CD74, CD93, CFI, CHI3L1, CHI3L2, CLIC1, COL1A1, COL1A2, COL3A1, COL4A1, COL4A2, COL5A2, CP, CPVL, CSTA, CTHRC1, CTSC, CTSS, CXCR4, DCN, DIRAS3, EFEMP1, EMP3, F13A1, FABP5, FCGBP, FGL2, FLNA, FN1, GBP1, GBP2, GBP3, GIMAP2, GLIPR1, GPNMB, GPR65, HAMP, HCLS1, HMOX1, IBSP, IFI16, IFI30, IGFBP2, IGFBP3, ITGB2, LAMB1, LAPTM5, LCP2, LGALS1, LOX, LOXL1, LTF, LUM, LY96, LYN, LYZ, MGP, MNDA, MS4A4A, MS4A6A, MS4A7, MYL9, MYOF, NAMPT, NMI, NNMT, NPC2, OLFML3, PDLIM1, PDPN, PLAT, PLAU, PLSCR1, PROS1, PRSS23, PTGER4, PTX3, PYCARD, PYGL, RAB34, RDH10, RGS1, RNF135, S100A11, S100A4, S100A8, S100A9, SAMSN1, SCIN, SERPINA1, SERPINA3, SERPING1, SERPINH1, SLC16A3, SOD2, SPOCD1, SRGN, TAGLN, TAGLN2, TGFBI, TIMP1, TLR2, TMT1B, TNC, TNFAIP6, TNFAIP8, TREM2, TRIM22, TYROBP, VAMP8, VCAM1, VEGFA, VIM, VSIG4

Column: 262_2025_4063_MOESM3_ESM.xlsx-Sheet1-Gene
Genes (13): AEBP1, ANXA1, CAPG, EMP3, FABP5, GIMAP2, IGFBP2, PLAT, RAB34, RNF135, S100A11, SERPING1, TAGLN2
